Source: Rummagene, which extracts columns of genes from supplementary tables. Genes are given as human symbols even where the study used another organism, and not in the table's order.

Genes (90): ABCA1, ABCA2, ABCG1, ACACA, ADIPOQ, ALDOC, ANGPT1, APOA1, BAG1, BCL2, CA9, CASP3, CCL2, CCND1, CDK2, CDK4, CDKN1A, CDKN1B, CXCR4, CYP1A1, CYP1B1, DDIT3, DGAT2, EGFR, ERBB2, ESR1, ESR2, FGFR1, FOXM1, GPD1, GYS1, HIF1A, HMGB1, HMOX1, ICAM1, IGF1, IL10, IL17A, IL18, IL1B, IL6, KDR, LEP, LPIN1, LPL, MAPK1, MAPK8, MITF, MT-CO2, MUC1, MYL12B, NFE2L2, NFKB1, NGFR, NME1, NOS3, NQO1, NR1H2, NR1H3, PCK2, PDGFRB, PDLIM4, PLIN1, PPARG, PPP1R12A, PTK2, RAC2, RPS6KB1, RUNX2, SELE, SHBG, SLC2A1, SLC2A4, SOAT1, SOAT2, SOX10, SPP1, TEK, TFF1, TGFBR1, TGFBR2, TLR2, TLR4, TNF, TYR, TYRP1, VEGFA, VIM, XBP1, ZEB1
Column: mmc1.xlsx-The_gene_list_in_Figure_3-gene_name
Caption: Multimedia component 1

Genes (58): AHR, AKT1, ANGPT1, ATF4, ATF6, CAMKK2, CASP3, CDH1, CDH2, CXCL12, CYCS, DCTN6, DDIT3, EEF2K, EIF4B, ERBB2, FGF2, FOS, GLP1R, GSR, HMOX1, HSP90AA1, ICAM1, IL10, IL17A, IL18, IL1B, IL6, IRS1, KDR, KEAP1, KIT, MAPK1, MAPK8, MT-CO2, MTOR, MYL12B, NOS2, NOS3, PCK2, PGR, PIK3CA, PLCG1, PPP1R12A, PRKAA1, PTK2, RHOA, SELE, SLC2A1, SLC2A4, SOAT1, SOAT2, SPP1, TEK, TP53, VCAM1, VIM, XBP1
Column: mmc1.xlsx-The_gene_list_in_Figure_3-alternative_name
Caption: Multimedia component 1

Genes (121): ABCA1, ABCA2, ABCG1, ACACA, ADIPOQ, AHR, AKT1, ALDOC, ANGPT1, APOA1, ATF4, ATF6, BAG1, BCL2, CA9, CAMKK2, CASP3, CCL2, CCND1, CCNE2, CDH1, CDH2, CDK2, CDK4, CDKN1A, CDKN1B, CXCL12, CXCR4, CYCS, CYP1A1, CYP1B1, DCTN6, DDIT3, DGAT2, EEF2K, EGFR, EIF4B, ERBB2, ESR1, ESR2, FGF2, FGFR1, FOS, FOXM1, GLP1R, GPD1, GSR, GYS1, HIF1A, HMGB1, HMOX1, HSP90AA1, ICAM1, IGF1, IKBKG, IL10, IL17A, IL18, IL1B, IL6, IRS1, KDR, KEAP1, KIT, LEP, LPIN1, LPL, MAPK1, MAPK8, MITF, MT-CO2, MTOR, MUC1, MYL12B, NFE2L2, NFKB1, NGFR, NME1, NOS2, NOS3, NQO1, NR1H2, NR1H3, PCK2, PDGFRB, PDLIM4, PGR, PIK3CA, PLCG1, PLIN1, PPARG, PPP1R12A, PRKAA1, PTK2, RAC2, RHOA, RPS6KB1, RUNX2, SELE, SHBG, SLC2A1, SLC2A4, SOAT1, SOAT2, SOX10, SPP1, TEK, TFF1, TGFBR1, TGFBR2, TLR2, TLR4, TNF, TP53, TYR, TYRP1, VCAM1, VEGFB, VIM, XBP1, ZEB1
Column: mmc1.xlsx-Protein_node_degrees-node
Caption: Multimedia component 1

Paper: PMC10682181
